Source: Rummagene, which extracts columns of genes from supplementary tables. Genes are given as human symbols even where the study used another organism, and not in the table's order.

Genes (1545): MCL1, PDHA1, PITRM1, MRPS14, MMACHC, COX5B, TRMT2B, CCM2, SLC25A26, CLU, SRC, PECR, SELENOO, THG1L, SLC25A47, ECSIT, NDUFAB1, ECHDC2, CRYM, RAB5IF, CRYZ, COX6A1, HMGCL, PRELID1, GRHPR, MALSU1, RMND1, PDHA2, CYP1B1, SECISBP2, ARSB, CYP27B1, ARMC1, SSBP1, AGXT2, SFXN5, COQ7, COX6B1, SUOX, TOMM7, ACOT9, MRPL18, TPP1, GNPAT, TNRC18, FIBP, NUDT6, NUDT2, MRPL45, NOP14, MTIF3, NEFH, IDH2, TYSND1, SOD2, ZNF202, COQ5, SLC25A44, MRPS15, DNAJC19, ERBB4, GUF1, COX5A, CLPB, MT-ND4, ENDOG, SPATA19, DNLZ, EXOG, ATAD3B, LIPT2, ADCK1, AIM2, MMUT, SLC25A10, NDUFA11, RARS2, MTHFD2, CHCHD10, RAB32, PRORP, MAP2K2, D2HGDH, SCO2, NDUFAF2, HMBS, MTFMT, METTL5, GOT2, XRCC3, SP140, NDUFV2, PFDN4, MRPL37, MARCHF5, TRAK1, HSPB7, SLC25A42, ACACA, SNAP29, AGR2, UQCRFS1, MRPS23, ARMC10, MRPS28, PET100, MTERF4, GFM1, NLN, ABHD6, TFCP2L1, VPS35, SLC25A24, ARGLU1, MRPS26, GLUD1, SLC30A9, RAB8B, ACSL5, MTCP1, COQ4, MMAB, ERAL1, ARL2, MDH1, NIPSNAP1, OXCT2, TRUB1, MRPL33, ATP6V1E1, TUSC3, PTCD1, TMEM126B, FIS1, HOXB9, PUSL1, OAS2, HAUS3, ZDHHC8, MT-CYB, GLUD2, FAHD2A, MRPL52, ISCA1, MTFR1L, SQOR, NDUFV1, ABCE1, RPL34, COX14, MTRF1, MRPL36, OTC, NDUFB9, MRPL2, IFI27, FLVCR1, SCO1, OAT, MARS2, MTHFD1L, ABCD2, OCIAD2, ACOT8, STXBP1, PLSCR3, RUMY1, MTHFS, AARS2, SMIM26, DNAJC30, CISD3, TCHP, CASP4, CHCHD7, IDI1, FSIP2, PNKD, ATP5IF1, STAR, ABCB10, TYMS, SDR39U1, CYBA, DARS2, PPARGC1B, EMC2, AK4, OGDHL, HSPA1B, AGAP2, MTRFR, DBI, PMPCA, AGXT, RDH11, TMTC1, USP30, DNAJA3, SLC25A30, FASTKD2, BCS1L, ABCD3, SDHD, COA1, CASP8, GLS2, WDR81, ABCB6, CLPP, AIFM3, PANK2, GNG5, MAVS, GPI, UXS1, AKAP1, KLK6, NDUFS1, DCAF8, PINK1, PIN1, MRPS35, TK2, GSDMC, TRMT11, CEP89, MRPS34, IDH3A, QTRT2, RDH13, GBF1, GM2A, GDAP1, BCL2L11, BAG5, ABCA9, GPD1, CMPK2, COA3, ERCC6L2, POLRMT, NDUFB10, TUFM, BCL2, HIF3A, ALDH7A1, MACROD1, MTO1, COX7B2, UQCC4, UQCRC2, GMPPB, PIF1, IMMP2L, TEFM, HSDL1, ACADVL, MYCBP, ASB9, PSAP, TRAF3, ATP5PF, QDPR, PARS2, GCDH, NAXD, UQCC2, ECI1, SLC16A1, CSKMT, ACSM5, TGIF2-RAB5IF, TUSC2, RAB38, GLS, LARS2, DNAJC27, PPP3R1, ACLY, MCAT, STPG1, UNG, NDUFB6, MIMS2, NMT1, NDUFA8, NDUFAF1, TP53AIP1, UQCRH, STAP1, ECHS1, DLD, FASTKD3, AFG1L, YWHAE, ATP5F1B, NT5DC2, MTERF3, AKR1B10, ELK1, HJURP, MYG1, YME1L1, STARD6, DLGAP5, TMEM65, TSTD1, TMEM143, PSEN1, MFF, DNAJA1, COX10, NIPSNAP3A, MUTYH, MRPL17, ACADS, MRPL32, SLC37A4, TOP3A, SMURF1, COX7A1, COA6, ACBD3, NDUFC2, HCCS, TIMM17B, ENOSF1, FTMT, SGK1, MRPS16, RAB24, NEU4, RPS14, C10orf67, SDHAF2, BOK, SDHAF3, KARS1, MXD1, CKB, ABCB7, DUSP26, PRDX3, FUNDC1, POU5F1B, CYB5R2, YRDC, RECQL4, ACOT13, ETFB, DNAJC28, TPPP, PRR5L, ACOX1, BCKDK, PRDX4, CBR4, CLYBL, NAIF1, ALKBH7, CTPS2, PYCR1, SLC25A4, COQ6, TRIM39, MRPL20, P4HA1, MRPS27, TOMM40L, GAPDH, GATC, UQCRQ, GSK3A, TARS1, GCAT, PPWD1, PLIN5, RPIA, HIGD1A, NDUFB3, GATD3, ME3, MOAP1, YWHAQ, NDUFB4, UBA1, LIPF, VHL, MOBP, NDUFS3, IBA57, BCL2L10, STOML2, AGPS, PHYH, ATP5MF-PTCD1, MRPS18C, RIPK1, TRIT1, COQ8A, NUDT1, RCN2, ECHDC1, TXN2, KANK2, CYBB, PDF, SPG7, NUDT13, MRPS5, HAGH, IQCN, NDUFA12, ANGEL2, CPT1C, MRPS18B, MCEE, OXCT1, MT-CO2, SUPV3L1, PEX11B, JTB, YARS2, SLC44A1, SLC25A36, PMPCB, NARS1, COX6B2, GSR, MGARP, UCP3, MRPL10, COQ8B, GSTP1, STARD3, HDDC2, RIPK3, ACAD8, TMEM223, NDUFV3, RPL10A, NGB, MRPL47, IDH3G, CISD2, SIRT3, RAB11A, DMGDH, C1QBP, CHCHD2, COX15, MAPK9, ATP6V1A, PTS, PGAM5, PRELID3B, HSPE1, PKM, TGM2, CYP11B2, PET117, DHRS7B, CRY1, CASP8AP2, SACS, SLC35F6, BBOX1, SLC25A13, TIMM44, EEFSEC, ACOX2, BPHL, GPD2, TSTD3P, COXFA4L3, HAO2, NDUFAF8, BCL2L2, ABAT, TRIM31, PLGRKT, RAB40AL, RMDN3, OGDH, RPS6KA6, MMP2, PNPLA8, NIPSNAP2, MT-ATP8, PGS1, MRPL54, NIT1, SIRT5, RHOT2, PHYKPL, SLC25A31, GLRX5, CS, OXNAD1, GPN1, PPP2CA, PMAIP1, TIMM10B, LYRM9, MTUS1, PPTC7, MTX1, CPT1B, ATAD3A, BCO2, MYL10, UROS, TRMT1, SLC25A15, NUDT8, MT-ND6, ATAD3C, PRDX5, SMDT1, LIG3, L2HGDH, SLC9A1, OGG1, XPNPEP3, ECI2, ESR2, RAB35, MRPL41, HACD3, RPUSD3, ATP5ME, CYB5R1, FAM110B, MAOB, CERK, C15orf40, MICOS10-NBL1, NCEH1, GATB, MT-ND4L, ATP5MC2, COX8C, HK3, MRPL50, ANXA10, GFM2, FAM185A, ACAD11, NSUN4, TRAP1, MAPK10, LIG1, NTHL1, DCTPP1, NDUFS7, TDRD9, DHRS1, MRPL24, FKBP10, MRPS10, SH3BP5, MYO19, GPX4, TOMM20, MRPL34, LYPLA1, THNSL1, DHX57, ACSM3, DCAKD, DHRS2, PARL, NDUFS6, MPC1, CISD1, SLC25A40, TIMM13, ABCB8, NDUFAF3, GRSF1, FBXL4, ADO, MTIF2, ACAT1, CIDEA, TOMM40, NBR1, MRPL23, DNM1L, TST, DMAC2L, KYNU, ACSL6, TIMM23, ALDH18A1, HK2, FAM124B, MOCS1, SYNJ2BP, NIPSNAP3B, SFXN2, NDRG4, ZMIZ2, CCDC127, ABHD10, PPP3CC, C6orf136, PNKP, RNASEH1, UQCR10, HIGD2A, BOLA3, AADAT, SLC25A51, CMC4, ACADM, OPA3, NDUFA10, DHX30, TOMM5, NDUFS8, UQCC5, NCBP1, ABCC12, USP48, HSPD1, MRPL35, MLYCD, GRPEL1, ALKBH3, STX17, PDHB, TKT, MTERF2, MTX2, FLAD1, CREBZF, DNA2, ABCA13, HDHD5, HSCB, FH, SUGCT, NDUFAF4, TRMT61B, VDAC3, OMA1, PFDN2, HADH, FASTK, YBEY, ABCG1, BLID, CYP2D7, MRPS30, NGDN, AMBRA1, CASQ1, REXO2, ATP5PB, VASN, NOS1, TCAIM, NME3, BNIP3, MSRB3, STOM, DDX6, SAMM50, MAT2B, MPV17, RMDN1, TIMM9, ATP10D, NDUFB1, TXN, GPX1, SARM1, SHMT2, COQ3, NOS1AP, RHBDD1, NDUFA5, ALKBH1, AHCYL1, HADHB, MRPS18A, SLC25A39, CAMK2A, ETNPPL, ACAT2, ALDH1L2, AIFM2, RAB11FIP5, FARS2, OCIAD1, IRGM, ATP5F1A, NDUFB8, PRKACA, PPP1R15A, COX19, MTG1, LGALS12, HSP90AB1, BOLA1, SFXN3, TMEM71, FAHD1, PTGR3, SLC25A27, CAPN10, CCDC51, MTG2, CHPT1, ADHFE1, NDFIP2, AMACR, LETMD1, SFXN4, PDP1, PLA2G15, ME2, ABHD11, MUL1, TIMM10, MRPL55, MRPL21, SLC9B1, GABARAPL1, DGUOK, MRPS22, MRPL16, SND1, G0S2, CHCHD5, PHB2, AFG2A, GK2, BBC3, MRPL22, MTARC2, SLC25A19, PTRH2, ZBTB6, PNPT1, HSPA9, TAP1, GIMAP8, MCCD1, ACSS1, PTCD2, SMCP, MCCC1, ACSL4, TIMM17A, ACSF2, TMEM8B, ABCD1, ADCK2, CLIC4, COX4I1, ELAC2, POLG2, SFXN1, HEBP1, TFAP4, LYRM2, PSMA6, TMEM177, STARD4, NNT, CARS2, RCC1L, ECH1, SUCLG1, ALDH5A1, NARS2, TNFRSF1A, MRRF, MCU, NUDT19, PTGES2, POP1, AMT, ABCF2, CCDC90B, SPRYD4, CMC1, TXNRD2, BCL2L1, STARD7, HEATR1, SDHAF4, PDK2, DHX32, PPP1R13B, TAMM41, MRPL40, WWOX, DRG2, TPI1, CYP11B1, MRPL39, TP53BP2, NOA1, TRAK2, GTPBP8, C14orf119, PPL, NOL7, ARG2, RTL10, EPHX2, PCCB, PDK3, C8orf82, YWHAB, MSRB2, PACS2, SDSL, NDUFA6, PI4K2A, ACOD1, ATP5PD, CHCHD3, MIEF2, RPUSD4, ACSL1, HRK, PTEN, TRNT1, TOMM6, TMLHE, ASAH2, CKMT1B, BNIP1, GLYAT, LETM1, GLUL, ALAS1, PDSS2, EHHADH, DISC1, DGLUCY, MIEF1, OXR1, TXNDC12, FECH, RPS15A, THEM4, NUDT9, MISO1, P2RY1, SLC25A48, ISCU, ZNF205, TIMM29, MFN2, NDUFB2, PCBD2, TPO, CARD19, C19orf12, PRODH, PCF11, MRM1, NMNAT3, NT5DC3, TAT, MRPS25, TSPO, SLC25A23, TBC1D15, DDIT4, TMEM186, MRPS11, ATAD1, UBB, TACO1, ATP5MC1, SARDH, OXLD1, SLC25A33, DHRSX, ACAD9, BCL2L13, PAICS, NDUFA1, CTU1, LRRK1, RAI14, CYC1, HMGCS2, RAB11B, GCSH, MFN1, CLIC1, DNAJC5, HLCS, MRPS17, BRD8, RSAD2, CLPX, NDUFAF7, MTCH2, BLTP2, UQCRB, SPTLC2, IMMT, GK5, BRINP3, CFAP410, MRPL57, FITM2, DCAF5, ACAA1, MECR, PPP2R2B, LIPT1, PDP2, SIRT4, QTRT1, GSTO1, WARS2, SLC25A20, ACSM1, PCK2, HTATIP2, RPL35A, COQ10B, MRPS6, AFG3L2, SPR, GUK1, METAP1D, HINT3, ATP5MGL, AASS, OAS1, MAOA, BAX, STARD5, ADCK5, CA5A, OXA1L, SUCLG2, CBR3, FASTKD1, PDHX, SLIRP, DLST, FPGS, DBT, MAP1LC3B, MCRIP2, MT-ATP6, TFB1M, DNAJC15, BAD, COMTD1, MDH2, CPS1, SLC25A34, ADCY10, MICOS10, TSPOAP1, DYNLL1, MRPL27, RRM2B, MCUB, LRRC10, RANBP2, NT5C, MRPL49, NADK2, SLC25A6, GTPBP6, HS1BP3, FADS1, CYP17A1, GLRX2, SDHA, AIFM1, NDUFA9, ACSS3, SCP2, COQ10A, RAB1B, OBSCN, VARS1, HSH2D, AGMAT, MYOM2, FTHL17, LIAS, TIMCC, ISOC2, BAK1, MRPL12, ATP23, SEPTIN4, COA7, TRMU, ETFDH, MCUR1, ALDOC, ANKRD37, COXFA4, OPA1, PDK1, YWHAG, LONP2, TDRKH, CLN3, UCP2, RPS18, PRKCA, EFHD1, PTPN4, PPP2R1A, COA4, MRM2, MICOS13, NDUFA13, RFK, TRIAP1, PARK7, HARS1, SLC25A45, MTHFD1, LAP3, PTRH1, FYN, LYPLAL1, MAPK12, CHDH, NUBPL, COX6C, HIBCH, FAM162A, LACTB, MIMS1, PPIF, MTFP1, COX17, COASY, SLC25A17, CKMT2, PARP1, LDHB, SLC25A11, NUDT5, DAOA, NOL3, HADHA, SDHB, GSTZ1, TMEM160, GALC, NACC2, C5orf63, RAD51C, SHMT1, PPM1E, CMC2, PRSS35, MIPEP, GTPBP10, NDUFAF5, RPS6KB1, NDUFC2-KCTD14, COX16, FABP1, SPHKAP, RBFA, RAB29, MICU2, SPATA7, ATPAF1, NDUFB11, MAIP1, APEX2, HK1, SPATA20, MTPAP, SLC25A22, COQ9, SLC25A35, MTRES1, KYAT3, IVD, MSRA, DIABLO, GHITM, ATP5MK, MMADHC, AZIN2, MICU1, MRPL48, PRDX2, NME6, NDUFB5, APOO, AS3MT, LRPPRC, PRXL2A, IARS2, MRPL58, RIDA, SDHC, MPC1L, CYP11A1, MGST3, NFU1, ARMS2, DDX28, MACC1, ATIC, SERAC1, PABPC5, MT-ND5, NKTR, SOD1, TMEM126A, TMEM70, RGS2, TMBIM4, MRPL42, FDX2, ACACB, POLG, ILF3, HAX1, TUBB3, ACO2, DUT, LRRK2, SLC25A41, MRPS31, GLYCTK, MRPS9, SDS, ACCS, BID, ACAD10, DNAJC11, MRM3, PDK4, COX11, COX6A2, SLC25A29, GLOD4, HSPA1A, NTSR1, NDUFA7, MRPL43, SLC25A18, MT-ND1, FDXR, PPM1K, CDK1, DACT2, KIF1B, CRLS1, ATP5MF, ACADL, ARAF, GLDC, BRI3BP, ATP5F1D, ATP5F1E, FDX1, ACAA2, TRUB2, RDH14, CAPN1, NDUFS2, SLC25A1, CTSB, C15orf61, TFAM, COX20, ATP5F1C, SLC25A43, C2orf69, DAP3, NFS1, DHFR, NIT2, PKLR, TTC19, ATP5MJ, SLC25A12, KRAS, NT5M, TFDP2, DHCR24, MRPL19, HDHD3, DHRS4, DECR1, COX7A2L, DHTKD1, NXNL1, CPOX, EARS2, CPNE3, GZMB, GLYATL3, PSTK, ABCB9, DHX29, HOGA1, HSDL2, CAPRIN2, NDUFC1, KIFBP, PPA2, PERP, MRPL4, HKDC1, HEMK1, PPP1CC, COX18, GPT2, ATG13, MRPL14, PRELID2, HSD17B8, TIMM21, APOOL, ACSM2A, P2RY12, LACTB2, CYB5B, GLYATL1, UQCC1, METTL17, NRDC, AKR7A2, TIMM50, MAPK8, NCOA4, EMC8, PREPL, MRPS7, ACSM2B, PLPBP, TOMM70, GATM, PC, GK, SLC25A21, URI1, NME4, XAF1, MTCH1, NLRX1, COX8A, AK3, ETFRF1, MPST, MTRF1L, YKT6, PNPLA4, SLC27A2, CFAP91, BCKDHA, NAPG, SLC16A7, FOXRED1, PAM16, RSAD1, CWC15, DLAT, CERT1, DMAC2, LRP5, IDH3B, FANCG, IFIT3, CYP24A1, MRPL51, GTPBP3, NDUFA3, IMMP1L, FXN, HTRA2, NAXE, AGK, MRPL28, METTL15, VDAC2, PYCR2, AUH, COX7C, CYP27A1, IDE, AK2, DDAH2, MRPL13, ECHDC3, MPV17L, ALDH1B1, MRPS24, PI4KA, MTHFD2L, ATP5PO, SURF1, ASPNAT, PXMP4, BCLAF3, TIMM8B, STOML1, MRS2, UCHL5, MRPS12, MPO, AURKAIP1, NSUN3, OGT, TIMMDC1, LETM2, PISD, PTCD3, CDK5RAP1, LONP1, CYB5A, MAP2K1, CKMT1A, DUS2, PICK1, COA5, MRPL15, FKBP8, RILP, ALDH2, CHCHD4, ISCA2, SLC25A25, MRPL44, HIBADH, MRPS2, ACADSB, VDAC1, VARS2, MRPL9, NDUFS5, TOMM34, KRT5, COQ2, FEN1, ACP6, MPV17L2, DEGS1, MCCC2, KMO, RARS1, LYRM1, PACRG, PPOX, GLYATL2, CA5B, GSTK1, VWA8, CPT2, ACSBG2, CHCHD1, SCCPDH, MT-ND3, SDHAF1, PTPMT1, SLC25A14, NDUFAF6, PYURF, ALDH3A2, PTPN11, OXSM, SARS2, RAP1GDS1, CYB5R3, PRODH2, ATP5MC3, GTF3C4, GNRH1, SIAH3, NT5C3A, MT-CO3, ADH5, FUNDC2, PCCA, NDUFB7, GAD1, MT-ND2, SUCLA2, SESN2, LYRM7, IFI6, MRPL30, GADD45GIP1, MGME1, TOP1MT, GPAM, CRAT, TFB2M, ASS1, MTARC1, FASTKD5, SLC25A46, MRPS33, TOMM22, PNPO, SLC30A6, ALAS2, PRDX1, ALDH1L1, FTH1, ROMO1, TMEM11, MRPS21, PDE12, CAT, MIX23, GLRX, MRPL3, TMEM14C, ALDH6A1, SYNE2, LDHAL6B, UQCRC1, PON2, TIMM8A, GRPEL2, DEPP1, MTFR2, TRMT10C, MRPL46, GK3, ETHE1, MRPL38, FASTKD4, SLC16A11, YWHAZ, BSG, SLC25A37, IDH1, ENY2, FMC1, MRPL11, BDH1, TMEM205, ALDH4A1, SLC25A53, DELE1, DNAJC4, MT-CO1, HTD2, BCAT2, ETFA, LYRM4, DHODH, ATP5MG, DDAH1, FDPS, OSGEPL1, TWNK, SLC25A38, FBXO7, SLC25A5, PRELID3A, SETD9, BNIP3L, GFER, SLC25A28, GLYATL1B, ACSF3, NAGS, TARS2, ACOX3, BCKDHB, NDUFA2, RTN4IP1, PARP9, MPC2, NDUFS4, LDHD, ST20-MTHFS, CYCS, COA8, HCLS1, NOX4, CPT1A, PXMP2, PHYHIPL, KGD4, HSD17B10, C15orf62, ATPAF2, MTERF1, OSBPL1A, COX7B, DCPS, SLC25A32, UQCR11, SLC25A16, AGPAT5, MGST1, PLA2G6, PDSS1, COX7A2, GCK, HINT2, POLDIP2, TIMM22, MRPL1, TSFM, RHOT1, MAFF, GPAT2, DMPK, PLN, DHFR2, QRSL1, ACOT2, HSD17B4, HARS2, AKAP10, COX4I2, COMT, SLC22A4, PAK5, DGAT2, DTYMK, MTFR1, ACYP2, UCP1, SLC25A3, PDPR, TMEM102, SNCB, CHCHD6, PHB1, MRPL53
Column: NIHMS979612-supplement-6.xlsx-Tab_1_Mitochondrial_annotatio-Gene_Name

Genes (2402): MYL12B, NXF2, ARF1, MCOLN3, HIVEP3, COL4A6, SRSF1, EP300, TRIM10, CDK9, GRB2, GRM1, DYNLT1, ABCC9, STX6, FGF1, AQP2, AURKC, TMEM50A, CNGA3, ZNF148, ACRV1, APC, SV2B, TCFL5, ARF3, LCTL, PKN2, COL17A1, BEX3, TRIB3, NXF3, MACF1, XPA, CD8A, ABL1, MTA2, STXBP5, VAMP5, IL10, ELOVL2, BAALC, ERBB2, RUNX1T1, CADPS, HPRT1, PSMD13, ACVR1, CAMK1G, MT1E, PRKAB1, EIF2AK3, ADD1, SMYD1, PROM2, RFC1, LRCH4, ANKRD1, NT5C1B, HDAC2, CENPA, HNRNPA1, ITGA3, CDH13, ABCA1, LYNX1, SLC5A1, STRBP, CD34, PACSIN2, ZIC4, RBM19, GKAP1, PICALM, VEGFD, DOK7, MYOG, MESP2, GINS4, ME1, SLC6A18, TECTB, CGNL1, TC2N, HEXA, GATA3, CREG1, SSTR2, ANGPTL6, JAG1, MSH6, ATG16L1, H1-7, NFKBIA, GLRA1, DDIT3, ANP32B, RPL23, PCDH15, AKAP4, MEF2D, LAG3, POU6F1, CDK4, NRXN1, RBBP4, GABBR1, CENPH, GJB6, HMGA2, CHRND, FGF22, ONECUT1, CDKN1B, PACS1, PLA2G12A, ZIC5, TAC1, KEAP1, PPP5C, PRKAR1A, IGF1, PUS1, RAD51AP1, MOGAT1, CLDN8, MAPK8IP2, MACROH2A1, CLASP1, GPS1, SOHLH1, POP5, COL4A2, PROK1, GRIP1, STAT5B, GNAI3, MYO1C, WDR12, CEBPB, CWC27, TAMALIN, SSTR1, NPAS4, SIRPB1, HOXC8, CFD, FOXH1, EED, SLIT1, ENTPD3, RUNX3, CLDN6, LRBA, MYPOP, DYSF, DDI2, GHR, GJA1, SNURF, GAS7, SLC38A3, PEX13, ACAN, BRAF, ABRA, AMPH, SIM1, MAP2K5, NUSAP1, NOL12, MED21, TESMIN, OPN1SW, FOXO3, RAB3B, TNR, LIMK2, TIMELESS, NEIL1, ADCY5, TNFRSF11B, SMAD3, KIT, CHL1, SURF6, RGS14, MLH1, ASCL3, SET, XRN1, BNC2, AKT2, GPRC5D, SNCG, POU4F2, CLDN5, MFGE8, SCARB1, CDC42EP4, IL7R, FZD3, ADAMTS7, BTK, CCT3, HOXD13, MAFK, LPIN1, ADK, ATRX, ACOT1, MLXIPL, CCN5, SBSN, TFEB, MCM2, AXIN1, RAI1, TDRD1, CLEC7A, NGRN, GJB2, SCGB3A2, IFNG, ATE1, TYRP1, USP14, EGFR, TECTA, HSP90B1, CD86, CEBPG, AZI2, CD19, GKN1, BSND, ESAM, TRIM21, ZNF326, DAZ2, ZIC2, WBP11, SYNC, ANAPC1, RTN4, GHDC, SLC22A12, DLL1, FANCD2, CAP1, CNGB3, EHD3, CASK, CD69, ITGA2B, RAD9A, H3-3A, API5, HES1, DOK3, LCLAT1, BMP2, MX2, BANP, FSCN3, ELAVL1, SNAI2, CRIP3, MTA1, HEXB, RPA1, HIP1R, ZC3HC1, IFT88, ERAP1, RAD54L2, CYTH3, FLOT2, TLE1, VASP, HNRNPL, MXI1, MYO1A, FGD1, IGF2R, RAPSN, UBE2A, UGT1A1, TAF7, SLIT2, CACNA1S, NCF4, ADAMTS14, CLSTN2, ATF5, KAT2A, SSB, TIAM1, BCAR1, RACK1, VEGFA, LDLRAP1, BICD2, LAMA5, PMEL, AKT1S1, SUMF2, PDIA4, COIL, TWF1, NCAPD2, KMT2A, BARD1, PTPRN2, NCOA3, KISS1R, FBXL12, KITLG, THAP12, SYPL1, MYH3, PTGS2, WWTR1, AHR, DEDD, CSF1R, PTH, AQP12A, E2F8, SPTAN1, PRM1, SLC38A1, P3H1, PTGES, NECAB3, SPAM1, ARR3, TMPRSS11E, HOOK1, GOLGA2, ATG5, ABCC2, OLFM4, KMT5B, PML, RNF31, TCP1, PARG, NR4A1, SPAG16, RETN, MRTFA, MAN1A2, CXXC4, SEPSECS, TIAL1, SMC3, SULT1C3, H1-0, IL22RA2, S100A1, POLR1D, ZPR1, SP7, TRIM29, BIRC5, TOP3B, RAB1A, TWSG1, RELA, HAP1, RPS6KA1, CBY2, OMP, CTNNA2, SREBF1, DNMT3L, RGN, STK38L, CD247, VAV2, SENP3, BCAP31, RING1, STAT6, KLK11, PRPH, HPS3, MTF1, ZNF628, CRYAA, B3GALT6, RANBP1, STAG3, ROBO2, PAFAH1B2, CAND2, WDR33, SEC23A, SPAST, CIAPIN1, STXBP3, LEF1, MAP3K12, EFR3A, EZR, NID2, DES, ATP2A3, TIPIN, GOLGA4, EIF4G2, MECP2, UBE4B, SIK1, SATB1, NXT1, RARA, BLOC1S3, ZDHHC3, HSD17B7, SYNE1, TRIM6, SHH, SAC3D1, PTPN12, PPP1R15B, TRIM36, FGD4, ELK3, STMN1, PORCN, SUMO1, EHMT2, CD300A, P4HB, EAF2, ARID3A, SH3RF1, RPTN, HNRNPC, CALB1, CDH2, SELENOM, ATP1B4, ATP2A1, HAPLN1, ASCL1, LMNB1, NPNT, CLDN1, ZFP36L1, CASP3, HNRNPR, NEIL2, NR1I3, LAMB2, CITED2, SYN1, TFRC, RIF1, CETN2, HIPK2, STAT1, CETN1, FEZ1, CDKN2A, SPTBN4, TCF4, LAMA3, NACA, KCNJ11, EIF2S1, EHD2, GABPA, S100G, SREBF2, CKAP4, PIK3AP1, HAND1, KIF17, ATP6V0B, CLDN4, SNRPD1, MATN2, SYT2, SYCP1, USF2, GMEB1, MAP3K20, IFRD1, ANKFY1, CRIPTO, FHL2, ASF1B, SUV39H2, KLC1, PIWIL2, ARPC3, CD2AP, PLA2G4E, SLC12A6, MYO6, HINT1, PCNA, GCLC, NTRK1, PBX3, POR, CENPF, PER2, DHX58, ENPEP, DCTN2, ZNF318, PTGDS, JRK, RB1CC1, ST14, ASZ1, EGF, PTBP2, ANKH, NID1, PTGS1, NASP, DGKB, CDC6, PTGER3, PMS2, CLDN19, AGPAT2, ETV3, NMNAT1, TIMP3, BET1, AP4B1, LMNA, CALCOCO1, RAB7A, ATP6V1G1, MAPK1, HEMGN, LTBP1, CALCR, CST6, SIX3, H2AX, WIPF1, ADD3, TCIRG1, BBS4, ARHGAP35, PKD2L1, DYRK1A, NUCB2, CITED1, HDAC5, HSPB1, NES, TMPRSS6, DNAH8, XIRP1, BMF, CYP2D6, PACSIN1, ZNF319, CENPU, HCFC1, E2F4, POLR1G, ALPK3, IKZF1, CALML5, NANS, SYNJ1, ATP1B1, EXT1, UACA, MID1, TRIM11, PARVA, CLMN, PKP3, CNGA1, RPS6KA2, CTSE, NUP160, PER1, SLBP, INSM1, SERINC1, HJV, MYBBP1A, FMR1, PCDHGA12, CASP1, SMARCA4, FAS, IL12B, B3GALT1, DCXR, RHOC, PRIMA1, PNN, GRIA1, ATP1A2, RTN1, MYH2, LASP1, ABCC1, AGRN, HOXA9, IFNAR2, MAP2, ICE2, CCT7, PCNT, ATP8B3, ERBIN, PKD2, NUP62, DAG1, PXN, TOR1AIP1, ACER1, CHRD, DAXX, SLC6A1, DGKA, CYP2A13, FN1, RFXAP, PAPOLB, LNPEP, SYNCRIP, SPTBN1, CENPK, ABHD5, GOSR2, CGN, CCNH, AQP3, EMID1, AGTRAP, SV2C, YBX3, EWSR1, TFIP11, NPAS3, HLA-DQA1, VIM, DRP2, ETS1, GRM5, VPS36, EGR2, COL4A5, HNF1A, MBP, HIPK1, NRG1, ERBB3, NUP50, TCL1A, TMSB4X, NRSN1, MEIS1, FLOT1, FUT4, CHEK1, P2RY13, UBTF, CD3D, CRMP1, E2F7, ATF1, TNFSF12, RNF111, TMOD1, PXK, VTN, ACTL7B, PIGB, CDR2, CTCF, FKTN, CHRNB1, TNS1, GATA6, NTNG2, CAV2, COL26A1, MUC2, HEY1, EBF1, ABI2, POU2F2, PTK6, GPAT4, GOPC, PRKCE, RGMB, PLIN1, RBFOX2, NR2F1, EDA, ACTN1, PKD1, NPM1, BMPR2, PRP4K, GLCCI1, TXNIP, LBH, SEC22B, PDCD11, LAMB1, PINX1, JUN, ADAM9, PBX1, PBX2, LOXL4, PRKAA2, NR1H3, MLPH, POLR2C, FOLH1, TREML1, CHMP5, CD8B, GRM3, MED1, RGS3, NEK6, UBE2B, TTN, NME1, RIT1, HERPUD1, DNAJB6, ATP7A, FGF2, AFP, WAS, YIPF5, DOCK3, HMGB3, STAT5A, RAB2A, SOX2, MATN3, STX4, CD200R1, NFAT5, CDC37L1, FCER1G, BAZ1B, CHIC2, MLH3, NAMPT, GBP4, SUDS3, CERS5, NFAM1, AMN, HELLS, LMO4, TEAD4, HTR3B, CFL1, HABP4, SALL1, CTR9, DIDO1, TCF12, RHOA, SCAMP1, MAPKAPK2, FOXO1, KAT2B, BACE1, DDX20, AEBP2, JMJD6, MBTPS1, SP3, PCYT1A, NAGK, PPM1G, GGT5, BLOC1S1, RANGRF, PCSK1N, SMN1, TGFB1I1, GLI2, NEK2, ZEB1, MATN1, GFRA3, HSF2, CBX2, DLG2, NCK2, NLK, ARHGAP6, RPL7A, SLC34A3, SETDB1, SNCA, OLIG2, MRC1, TRIM33, GSDMA, NCOR2, CLSTN3, ESR1, RGS13, ANXA2, FASN, FOXA2, EDEM1, SNAI3, SNTA1, PHAX, RP9, IL2RA, TSNAXIP1, AP2A2, FGF7, ATG9B, BLOC1S6, OXT, CNTF, SLC2A1, TRIM35, AJUBA, EFHC1, SRSF10, RUFY1, ASIC1, NLRP5, CLDN3, ATN1, SPIN1, CLK2, IFI30, NXF1, SIRT2, RPS6, MED9, MAF, CCT4, MEIS2, APOA1, MYH10, NEFM, GPR156, CADPS2, RAPGEF4, TUBG1, ATF7IP, FBXO5, ITGB3, NRAP, CCHCR1, CITED4, CALCA, MACO1, SNRPB, TP73, GMNN, PRDX6, RNF17, ERC1, SIX1, ZNF560, FRS2, SLC2A8, SLC39A6, FAR2, MORC1, RPL32, MYOCD, NXN, L1CAM, BLOC1S2, NUP98, PEBP1, ARPC2, PKNOX2, NTN3, CPEB2, VCP, TNFRSF13C, MYO5A, ATF4, NHERF2, RAC1, CDX2, HES6, PLD2, CAV3, RTN4R, RBMXL1, NR0B1, SHROOM3, SORBS3, CACNA1B, TNIP2, CAPZB, STK11, MSN, CP, DTNBP1, CPLX4, SPP1, BCL6, ATP6V0A2, ATM, SPN, CLIP2, TOR1B, C1RL, COL13A1, COL4A1, STAT2, PRKG1, RPS19BP1, CRX, CUX1, ANKS4B, GCKR, ULK1, WASF2, CLEC1B, DYNLT2, RHEB, ADCY2, GABARAPL2, PTPRZ1, JSRP1, FIZ1, EHD1, CDCA5, NTN4, ABCC8, TUBG2, STC1, ZNF8, RDX, YBX2, CBX1, KIRREL3, ADA, CD59, NPAS1, RELN, CD4, NDN, AIPL1, FHIT, TP53INP1, GATA4, CLASP2, HDAC1, FAR1, ALCAM, TRIM9, NECAP2, MS4A2, NUMBL, CCNA2, CCT2, GFRAL, ADCY4, NCF2, SNRPD3, PRNP, TNNT2, PSMB5, ANK3, DSC1, PAWR, IKBKG, DCSTAMP, PSRC1, PODXL, FKBP4, COL4A4, FRAS1, POU1F1, FAF1, KLF15, LCP1, PURB, KIF22, TRA2A, AIF1, SNTB1, VWA1, LEMD3, SLC39A5, GCM2, HHEX, FJX1, TMPO, LIMS2, FBL, COL4A3, SKOR1, PLIN2, EDAR, PLIN4, ZNF496, SRFBP1, PLA2G4F, RPL12, PADI6, ALOX5, CDK7, AKAP7, RBM8A, IL17RB, GJD4, FZD6, PPP3CA, VTI1B, CDT1, HNF1B, EFTUD2, CELF2, TGFB2, CACNA1C, RAB37, SRI, RALGAPA1, SLC12A5, ATP1B2, CYP2E1, KATNA1, CACNA1A, GPA33, GLIS1, DPP4, IL2RB, GOSR1, SPACA3, DOLPP1, LEP, LUM, TNK1, MAPT, POU4F3, MIDN, ACY3, CREBBP, NOSTRIN, WRNIP1, RETSAT, TACC3, NFE2L2, CD244, PECAM1, SLC9C1, ATXN1, YEATS4, SYT1, RAB3D, VEZT, PIGF, ZFPM1, NISCH, METRN, TIMP1, NR6A1, DBN1, LAMA4, BAZ1A, SLC36A2, CAVIN1, ADAMTS1, RP1, CLK4, LIMA1, APAF1, PPP2CB, MYOD1, RYR1, SYCP3, MCM6, ATP7B, GRIN2B, SYTL4, LSR, EEF1E1, NKX2-2, CTSS, RPS3, TTF1, RAB10, EIF4E, OTUD7B, MBD1, FFAR4, HOMER2, DLG4, EMILIN3, PARD6B, GP6, NOTCH2, TRPM4, LTBP3, PAK1, ABI1, ADRB2, SAMD4A, CDCA4, VPS18, CUBN, NFKB1, ITGB1, RAC2, CRYAB, GIPC1, TCEA1, LDLR, SIN3B, ARVCF, PSTPIP2, MIB2, POLR2J, STEAP3, IQGAP1, GATA1, NKX2-1, EEF1A1, RESP18, RAD51, LAMA1, CADM3, ACTB, GJA3, SMARCA2, PIAS4, COL2A1, LRP2, SMAD1, SHISA5, SOX15, PCGF6, OTOA, DMBT1, CXCL2, ID2, GAPDHS, CASP2, C1QTNF7, CCNB1, TNK2, TEKT1, IP6K2, ITGB4, POU5F1, HM13, BMP2K, CTNNA1, HPS4, DCTN3, HNRNPDL, NR1H2, CRY2, SEC23B, TGFBI, HSPB2, UBQLN4, PCDHGB1, NKX2-5, SEMA4F, SRPK2, PACSIN3, OVOL1, CEBPD, ASIC2, ABLIM1, CATSPER1, CCND1, SHANK1, CANX, PCSK9, MYOC, SKI, SGCZ, MBD2, SERHL2, ACTL6A, TSN, SMPD3, COPE, THRAP3, DLX1, ZNF467, TNIP1, MCF2L, LATS2, RGR, XIAP, ACTR3, COPS2, SHROOM4, CD3E, GJD3, TENM1, DEAF1, SDC1, BMAL1, TFAP2C, CDK2, ODF1, CDKN2AIP, FSCN1, PLAGL2, MYH6, NCAM1, CD5, KLHDC3, PROCR, UNC93B1, GRIN2A, EIF2B5, CHD3, CDH23, TRIM3, ARAP3, DSG1, STAP2, MRTFB, KHDRBS1, CELF1, AKAP3, UNC50, SLC2A2, PTPN18, DTNA, HPN, PSTPIP1, FKBP9, POU4F1, METTL8, SFN, SLC12A2, FMNL1, CDH3, SRF, FGFR3, RPRM, CHRNE, CD28, PRF1, NR5A1, MRO, SERINC3, POLD4, PREP, ARTN, NOLC1, STK3, SH2B2, TUBD1, SORT1, KIFC3, TNXB, EMILIN1, FHL3, NENF, ZBTB33, CCNT1, LIN7B, SYN3, HR, PLEC, NEUROD1, KLC2, MELK, PITPNM2, GABBR2, PHC2, CEPT1, NR4A2, KAT8, SIN3A, AHCY, NR2F2, MYOZ1, GJC3, SYT7, TGM1, TRIM23, CDH5, SNIP1, NOTCH1, EIF5A, AKAP9, SMARCA5, CDKN1A, SPRED3, MBD3, NFKBIZ, MED13L, PPP1CA, DNM1, BSN, DMAP1, COPS3, RB1, POSTN, VWA2, CDH6, PIK3R1, BHLHA15, RTF1, MEA1, NR2E3, DPYSL5, CCT5, CUX2, SUZ12, OSTN, RTEL1, CACNA2D2, NCF1, RAB27B, TOR1A, MTA3, PRKCQ, NFATC2, SCAMP3, UBE3A, RPGRIP1, CBFB, NAV1, KRT16, BARX2, GCLM, SNAI1, ISL1, SAR1A, UBE2J2, ARHGAP33, PROM1, CIT, MYCN, TOP2A, IL2, OPN1LW, WHRN, PCDHA2, IFITM3, RASA1, HIVEP1, ABCB4, E2F5, CCT6A, GNPNAT1, COPS6, SLC2A4, KAT5, CRCP, SCAP, TJP1, AR, NOS2, LTBP4, ACTN4, LUZP1, CLCA4, CD63, MAP1LC3A, DMD, SYTL3, PELI2, GLCE, FAT1, BEX1, CPLX3, POU2F1, MAPK14, ATG9A, NOC3L, MBD4, CSK, STK4, CHRNA1, WT1, CSRP3, RNF6, HIRA, DVL1, NAA15, SETBP1, ITGAX, LNX1, FOXK2, TFF3, PDCD6IP, SLC39A4, CD47, MAFA, BCL6B, EFNB1, GINS1, SNX17, FCER1A, INSR, SLC18A3, GOLGA1, SLC2A9, GMCL1, H2AZ1, SMC1B, SWAP70, YLPM1, ENTPD2, CYP7A1, CORO7, NHERF1, CTBP2, KLF9, CSPG4, ATP2B2, EVL, DRAP1, NAA10, RBL2, ADAM28, DUSP9, RPGR, PLCD1, FLG, LHFPL5, VRK3, MAP1S, TNFAIP3, MAPK3, SPZ1, SUMF1, ROBO4, CACNA1G, COPB2, MIB1, KLC3, TFDP1, RNF128, CXADR, REN, HDGFL3, ITGB1BP2, VGLL2, BMP7, HGS, ZNF366, CYS1, ST6GALNAC6, VSX1, PLA2G1B, FSTL3, STK39, PHOX2B, MYC, NUCKS1, RABAC1, KCNJ8, AFDN, GGNBP2, CEP57, CAMK4, NR3C1, VPS41, PES1, VPS4A, CD1D, MBNL1, NRSN2, ITGA5, AQP5, RBBP7, SMARCAD1, CABYR, RYK, HMGB1, NCS1, ANXA6, REC8, JPH3, MARK2, NDE1, GAD2, SUV39H1, PVALB, GHRL, USE1, SOAT1, PTPRC, CTNNA3, TBR1, DACH1, ITIH4, LGMN, ARF4, RAB5A, TESC, MITF, BRD2, MLXIP, GRIN1, MYH7, TLR2, TXNRD3, ONECUT3, UBE2G2, EQTN, CDC42EP5, LAMC2, LAMP1, FKBP15, BCL10, HEXIM1, USP7, VPS26A, SPAG9, LIN7A, NRIP1, EPPK1, SEMA3C, CD22, PDIA3, POLA1, MT3, ALB, CREM, SPIRE1, PPP1R9A, ANXA1, GSN, CERS4, SNTB2, HEBP2, ZC3H8, FKRP, AKT1, PYCARD, MPDZ, MYOM1, PAXIP1, CD93, DNAJB11, CLIP1, MAFB, RCOR2, PLP1, APP, CDK11B, OPHN1, ARL6IP1, NPPA, RARG, ABCB11, COL5A3, MAPRE1, CCN2, HCRT, CIMAP1A, TAX1BP3, NEUROG3, SYN2, GLIS3, FEV, ASPSCR1, JAG2, SYT5, SYTL1, ICAM5, TBATA, GSK3B, L3MBTL2, SLC8A1, PATJ, HLA-A, ARF6, SYT11, PRKAG1, E2F1, HNF4A, KCNK1, FCER2, USH1C, MAPKAPK5, NOL6, DLG3, HOPX, BRWD1, RC3H1, ROBO1, FCGR1A, SLC15A2, TCF25, IER2, LIMS1, CDKN1C, CFLAR, SYAP1, ITGA8, CD44, ANXA7, SMPX, POLR1A, CBX5, DNMT3B, VAV3, TRIM24, GJC2, ARID1A, AKAP8, MALT1, SLC17A8, PDLIM1, NEURL1, GCM1, MAPK8IP3, CARD11, BCHE, APOB, AMOTL1, RUNX2, BLM, CD40, SIRT1, SYNGR2, PRKCB, JARID2, NECTIN3, SMO, CUZD1, PIDD1, PDPK1, MAN1A1, MYRIP, CER1, AFMID, GOLPH3, ZMYND19, SNX1, DLG5, NGFR, MED16, TNN, EPO, COL6A3, TEX22, SNX9, TIAM2, CASC3, SLC46A2, SPTB, DLGAP3, SH3GL3, POLR1B, NIF3L1, RANBP9, SDC4, TBP, CD74, TRIM27, TLN1, CD248, RBM6, NEDD8, STAU1, ICOS, PIWIL1, ARHGAP31, SLC34A2, ATP6V1G2, NEU1, KIF1C, TSNAX, DCC, ILF2, GAB1, GJB1, NCOA6, AMH, PRKCZ, MSH2, YY1, LAT, DNMT1, RANGAP1, NR1D1, CUL1, DAPK1, VMA22, ZNF354C, TRIM16, ABCC3, AWAT2, MYB, SIK2, RAB5B, TOP2B, HSPA5, GPIHBP1, ZNF830, TRAF6, TCF7L2, ACTN2, CNBP, ZSWIM1, TP63, ATP6V0A1, HS3ST3B1, TXNDC2, CLK3, LRP4, PIKFYVE, EOMES, VPS16, BHLHE40, GRID2, BTLA, RAB6A, HLA-DQB2, TXNRD1, EZH1, CROCC, DBF4, CDO1, USO1, LOX, PLAAT1, JPH2, FOXL2, RSPO1, ACO1, ANKRD2, NECAP1, SNAP23, SLC9A3, PRKDC, SHROOM2, CXXC1, DNMT3A, EDN1, SYP, DHX9, MUSK, LYVE1, YWHAH, MRE11, GOLGA3, RFXANK, ADAMTS13, CDC25C, GLI3, SOX9, SUFU, CYGB, IGHMBP2, CENPE, OAZ3, CPLX1, SMAD5, PRM2, ARHGDIA, CTNND1, NRIP2, GAP43, PPM1M, BRCA2, HMGN5, FLNB, PCDH12, TBX2, PTPN13, ACTG1, PPP1R9B, MYO18A, ASPN, HOMEZ, ABHD14A, TIMP2, ZAP70, PRKCI, PSMG2, AGTPBP1, BOP1, RABEP1, OVOL2, FBLN1, UBE2E3, LMAN1, OLFM1, TSGA10, ICAM2, ARL4D, LAMC1, MSH4, RIOX1, VEZF1, PRSS33, PAFAH1B1, ATP1A3, FOXJ1, GPRIN1, SIRPA, RNF7, EYA2, TSHR, SLC17A6, CEACAM21, EPHB1, AP1G1, SOSTDC1, GRHL3, SORBS1, MNS1, ARPC5, ORC2, OSTM1, HTT, PRKN, CYP1A1, POLR1E, NHERF4, DNAJC3, MYOZ3, EYA3, TRPV4, PTBP1, MYH9, TLR9, VAMP2, CD3G, PBRM1, UTRN, RBL1, MID1IP1, TBL1X, PHF5A, TNFRSF12A, ESPN, JPH4, LBX1, DSC3, LGALS1, XRCC5, ABT1, NCOA2, ANP32E, RAB4A, SKAP2, IL27, PARD3, ARSA, H1-8, FUS, SCYL1, SYT13, SUN1, NFASC, THYN1, EGFL7, IL2RG, TRIM32, NTRK2, KIF5B, TP53, PSD2, STAT3, USP9X, RAB3C, ZNF346, CA8, RAB27A, TOR1AIP2, ELOVL6, SCEL, ZCCHC17, DLGAP1, NRBP1, ARHGAP32, MAN2A1, SYNGAP1, FGFR2, PLEKHF1, PDPN, POLA2, KMT5C, THBS1, WNT3A, MTMR7, SIM2, SRRM1, CDHR1, FBXO10, NCK1, ADAM10, NDEL1, DNASE1L3, HLA-DMB, PTK2, STAT4, TLX2, VRK2, SGCD, ZRSR2, NKX6-1, BAG1, PROZ, ACIN1, BUB1B, ATXN2, EZH2, DYNLL2, CNTNAP4, NBN, SLC26A5, ENPP6, FBXO15, NTNG1, STOML3, MAGEE1, CASP9, PCLO, DRC4, HCN1, SPATS2, PDCD6, NFYA, AIRE, PDLIM7, WAC, AQP12B, AFF4, PDLIM5, MLX, LMNB2, ATP1B3, NLGN1, CDH11, ART5, ADAM17, LMCD1, CPNE6, UCHL1, HDAC6, GORASP1, TLE5, KCNE1, ZFP36L2, GPBP1, GLI1, TEAD1, S100B, MIOX, RGMA, TJP2, GPNMB, GJC1, ARNT2, CDC42EP1, CYSLTR1, MICALL2, SYNPO, BACH2, TRIM25, RAB13, PURA, CLDN2, RSBN1, RHCG, ODF4, TUBB, ERN1, ZFPM2, ENAH, PIGT, ANGPTL4, RHOB, MUC17, PIAS3, PARP2, FBXW2, LAMA2, PDGFA, ACSS2, ZBTB16, PALS1, LGALS3, TP53BP1, ZBTB20, VAPA, CD79A, FOS, POU3F1, SOX4, HHIP, PKNOX1, ARHGEF2, BCL11A, NPHS2, TCF3, BRD4, PPARG, NTF3, SYT4, CETN3, PAX5, SLC35A2, SMAD4, MSI2, NGLY1, PITX2, ZNF207, TRAPPC4, SYNDIG1L, ABL2, NOG, PDGFC, HIF1A, GGN, DSG2, MYH11, SERGEF, MTMR2, EIF6, SMAD2, MAP7, E2F2, DPYD, ACTL7A, DLX2, CDC16, DUSP16, ILK, XPC, AATF, RYR3, SYTL2, BLZF1, APBB2, GNL3, SPAG5, APBB1, NLGN2, ITGA6, SLC26A6, E4F1, CALB2, FOXA1, PPT1, YAF2, SYF2, NFKB2, BMI1, BRDT, EEA1, MTMR1, BECN1, DMKN, MAD2L1, AGT, AMOT, CLK1, COPS5, NANOG, TNFRSF4, SERPINF1, NUFIP1, BLMH, TRPV5, BMPER, ZSCAN21, PKN1, ADIPOQ, TIA1, TEAD2, MAPK8IP1, TGOLN2, XRCC6, NECTIN1, VRK1, IL4I1, MSI1, DNER, ICOSLG, DTNB, IP6K3, GPLD1, TRIM54, SCNM1, TBX6, ZFTRAF1, DDX56, TINF2, NTF4, HASPIN, DDX4, POU3F2, SPRED2, COPS8, KTN1, FXR1, SIPA1, CROT, ADGRE1, LAMP3, FBXW7, TEP1, SKP1, PLAT, TRIM8, APEX1, LLGL1, MCM3AP, DBNL, TRPM6, COPS4, GTF2H1, TOB1, PPFIA2, NFATC1, DUSP19, WASL, MLF1, CLOCK, MGA, HDGF, COL18A1, HAND2, MEIG1, GFAP, CYP4A11, CLCA1, KLF6, IFT20, TRIM26, ADAM8, HOXA13, CALR, IRS1, LIN7C, SGCG, POLK, CDK5, VPS11, JPH1, SLC11A2, CADM1, WDFY3, ACHE, MST1R, DCT, AKR1A1, ITGAL, SYK, ARHGAP1, CYFIP1, RTKN2, MAPK6, CREB3L4, BCAM, FGF10, THY1, WNK4, GDF11, VCL, ITSN1, TPR, SRSF2, PAX6, ATP6V0A4, EIF4ENIF1, BPI, TRIM28, PAFAH1B3, CATSPER2, MYH8, ANKRD23, KLRB1, TM2D1, GPRC6A, NEDD4, SDCCAG8, NTRK3, RAB3A, PMFBP1, ACOT7, RAB5C, PLCH2, VAMP7, CHRNG, IL24, SLC19A2, SLIT3, KCP, SLC30A7, BCL11B, WBP4, TH, TRPM7, RGS18, FCGR2B, ECM1, LIN28A, NTAN1, HELT, MDM2, ARL6, ABCB1, BDNF, NPM2, VCAN, RAB34, SELENOP, SELL, TGFB1, MCM7, BACH1, SOD3, RNF2, RCL1, ATP2A2, BET1L, EIF4G1, H6PD, EIF2AK1, NPM3, IREB2, CDH1, PRX, ENTPD1, ACTR10, MED24, NECTIN2, CACYBP, MAML1, KAT6A, SYT17, LAMP2, TDRD6, NUMB, CALD1, STMN2, BUB1, PIGO, EEF1A2, CNTN2, ITCH, MMEL1, BTD, CTTN, ADAMTS2, MTSS1, BCAT1, ITGAM, TOPORS, MARCKS, PROX1, TNFRSF13B, LIMK1, RHO, HLA-DRA, MYOZ2, C1QL1, PALM, CBX3, M6PR, CXCL3, PHOX2A, CAV1, OC90, HLA-DMA, ACTL6B, SLC43A2, IFT57, ARF5, FGFRL1, CLDN7, FKBP3, C1QTNF1, ALDH9A1, TOPBP1, TNF, COPB1, HOMER1, DNASE2B, INCENP, VANGL2, PLA2G4D, HMGCR, MCHR1, TRIM13, TRAPPC3, HSF1, EPPIN, PSMB3, TLX3, LUC7L, DNAJC1, MAST2, MED19, CLN5, AHCTF1, KIF5A, WTAP, ALS2CL, CLCA2, KCNH2, SV2A, NUCLEOLIN, TNC, RASGRP3, CEBPA, PARD6A, B4GALT1, PCGF2, TRPV2, ZBTB32, SGK3, GOLGB1, BRCA1, CBX8, CD79B, TYR, FLI1, CREB1, CXCR4, EIF3L, RFFL, GZF1, RCAN1, CD276, ZNF106, KCNK2, NUP210, MSRB1, PDX1, RAD18, NFATC3, AGFG1, MYH14, ASIC3, ADAM7, OLFM3, RYBP, EREG, PIK3CA, AP2A1, ARNT, ATP6V1B1, GDF7, ZFP36, ATXN7, ZFP57, DLGAP4, EFNB2, CNNM1, MYO7A, TOP1, CR2, SRA1, GOLGA5, SCRIB, GABARAP, CREG2, TRO, ICA1, CISH, KATNB1, SLC17A5, PFN1, MKI67, INPP5B, C1QTNF2, TF, SNAPIN, TBPL1, JUP, CCK, SP1, CLSTN1, GJB3, TRIM7, TRRAP, WNK1, SPI1, CYP3A5, DSTN, RAVER2
Column: NIHMS979612-supplement-6.xlsx-Tab_2_Non-mitochondrial_annot-Gene_Name

Paper: PMC6126969 (part 3 of 6)
